Paper: PMC7966366
Source: Rummagene, which extracts columns of genes from supplementary tables. Genes are given as human symbols even where the study used another organism, and not in the table's order.

Column: 41408_2021_451_MOESM6_ESM.docx-0-Gene
Caption: potential role of mutations in thrombosis. A total of 55 thrombosis-related genes (Supplementary Table **S4**)  Table S4. Candidate genes involved in thrombosis in PNH patients
Genes (55): CHRNG COL6A3 COL9A1 COQ7 CYP2B6 DAB2 DDX1 DERL3 DLX2 DYNLRB1 EGR4 ELMO2 ENPP2 EPHB1 ESF1 FOXP3 HECTD1 IFIT2 IKZF4 IL11RA KCNH6 KLHL28 LEAP2 LRBA LRRFIP1 LYPD3 MED15 MEGF6 MRI1 MYLK3 NLRP5 NR4A1 OR4C6 OR51L1 OR5L1 OR6C4 PADI1 PADI3 PPP2R5B PRB3 PRMT7 RTEL1 RXYLT1 SEC16A SGK2 SIX4 SLC25A10 SLC28A3 SLC2A13 SLC2A9 SLC44A3 SRRD TCF3 UBOX5 ZNF215

Column: 41408_2021_Article_451.nxml--Unnamed_0
Caption: then examined whether these mutations correlated with clinical and laboratory parameters. We focused on **1**  Correlation of common mutations with clinical and laboratory features in PNHPIGAMutatedUnmutatedMAP3K4CSMD1NOTCH1FANCD2RUNX1T1PEG3DIS3BCORL1SETBP1
Genes (10): BCORL1 CSMD1 DIS3 FANCD2 MAP3K4 NOTCH1 PEG3 PIGA RUNX1T1 SETBP1

Column: 41408_2021_451_MOESM5_ESM.docx-0-mutations_only_in_CD59_or_CD59-_cells
Caption: mutations in CD59- cells than in CD59 + cells (p = 0.062) (Supplementary Table **S3**)  Table S3 Cell proliferation related genes in CD 59- and CD59+ cells
Genes (11): ARID1A BCR CIC KMT2C MAML2 MSH2 MUC16 NCOR2 PTPN11 RGPD3 TCL1A
